Paper: PMC8926895
Gene lists read by software from the paper's tables and supplementary files (Rummagene). Names were converted to human gene symbols, whatever the organism studied; row order is not kept.

Column: CTM2-12-e757-s002.xlsx-Table_S2-Table_S2_qPCR_primers
Caption: with their target genes were significantly up‐regulated in cluster 7 (Figure 4A,B and Table **S8)**  Supporting Information  Click here for additional data file
Genes (7): ACTB STMN1 TUBB SMAD1 HMGN2 TUBA1B GAPDH

Column: CTM2-12-e757-s002.xlsx-Table_S3-Table_S3_siRNA_sequences
Caption: with their target genes were significantly up‐regulated in cluster 7 (Figure 4A,B and Table **S8)**  Supporting Information  Click here for additional data file
Genes (5): HMGN2 TUBA1B TUBB STMN1 SMAD1

Column: CTM2-12-e757-s002.xlsx-Table_S5-Table_S5_The_differentially_expressed_genes_in_subclone1_of_MM03_D_comparing_with_subclone2
Caption: with their target genes were significantly up‐regulated in cluster 7 (Figure 4A,B and Table **S8)**  Supporting Information  Click here for additional data file
Genes (211): TOMM20 SLC39A1 SRGN TOMM7 TMX2 TNFRSF17 C15orf61 SLX9 HSD17B8 YIPF4 NENF CD63 COMMD6 NDUFS3 PSMA5 MACROD1 NDUFA1 CDK5 GTF2B MIIP SEC61B PFDN5 G3BP2 NDUFA2 OST4 GTF2A2 COX7B TMED2 MANBAL COMMD9 HMGN1 COXFA4 MCTS1 PDCD6 SLC31A1 FIS1 ISOC2 TIMM22 PPP1CA EMC10 ICAM2 MFSD1 ATP5MG TVP23B MGST3 OGFOD1 IFI27L2 KRTCAP2 EXOSC1 NDUFB11 SMIM26 HNRNPAB UBB HMGN4 TMEM106B ATP6V0D1 SUPT20H C22orf39 SLC7A6OS EIF1 ROMO1 HERPUD1 KDELR1 ANAPC15 CHCHD2 SELENOK LDHB TMBIM4 CST3 ATP5PB PPDPF SELENOT SSR3 TAF10 ISCA1 SEC13 CISD2 TXNDC5 SNRPD2 MICOS13 FKBP11 MYDGF RFC2 POLR2L PAIP2B SDHC MAPK1IP1L MED19 SF3B5 DLST COX7A2 NUDT2 NOPCHAP1 BTF3 FUZ MRPS12 MRPL35 ADM2 PNOC DAD1 PRMT1 ZNF593 UTP11 ALKBH3 RBM8A PSMD8 SPCS1 NDUFS8 MRPL17 KDELR2 SNX3 GBA1 SNRPC COX4I1 TMEM258 RTRAF OAZ1 MED8 SNRPF DYNLL1 DERL2 NME2 MAGOH UQCR11 PSMG4 ATP5MK JCHAIN FAU ERGIC3 SEC11A RGS19 EAF2 AHCY FN3K TRPT1 UQCRQ ZDHHC4 PYCR1 SMIM19 PRDX4 ATP5F1E FDFT1 MZB1 NDUFA6 METTL23 MPC2 TMEM59 SRSF9 MRPL51 B2M RNF103 ATP5MC2 THAP4 PDCD5 COX7C TPT1 RACK1 H2AC6 FCGR2B MRPL33 RNPS1 UQCRB UBL5 ATOX1 NABP2 SSR4 CHCHD10 DUSP23 NDUFV3 PTOV1 RWDD1 EEF1A1 NACA TMEM179B PTRHD1 ATP6V0B FTL MRPS23 FTH1 ATP5MJ FKBP2 ADIPOR1 ATG101 TWSG1 NDUFV2 EEF1B2 CYBA LTAP1 SEC11C APIP SLC35B3 EIPR1 CCDC90B SELENOM ELOC MIF UTP15 CNIH1 CUTA EEF1E1 H3-3A ANP32B PEX16 DCTD NOP58 SNRPG HCCS SURF1 TMEM14B C15orf40 LAMTOR2

Column: CTM2-12-e757-s002.xlsx-Table_S6-Table_S6_Genes_in_eight_modules_related_to_multiple_myeloma_using_cNMF_analysis
Caption: with their target genes were significantly up‐regulated in cluster 7 (Figure 4A,B and Table **S8)**  Supporting Information  Click here for additional data file
Genes (62): CXCR4 JUND TAGAP JUNB NFKBIA GADD45B BTG2 PPP1R15A PNRC1 NR4A2 BTG1 ZFP36 ZFP36L1 CSRNP1 DUSP2 ODC1 MYADM FOS TSC22D3 IER2 DUSP1 KLF6 AREG DUSP6 FOSB TRIB1 H1-10 MCL1 CCNL1 TXNIP SGK1 EGR2 NR4A1 PRPSAP2 PNP TENT5C YPEL5 AHNAK RHOB H3-3B EGR1 RGS2 RRP12 ZFP36L2 CCL3 TPM4 SAT1 ANKRD28 PTCH2 OTUD1 SOCS3 KLF2 PIM1 UBC CITED2 ATF3 KLF4 RGS1 JUN SRSF7 B4GALT1 DUSP5

Column: CTM2-12-e757-s002.xlsx-Table_S6-Unnamed_1
Caption: with their target genes were significantly up‐regulated in cluster 7 (Figure 4A,B and Table **S8)**  Supporting Information  Click here for additional data file
Genes (50): IFI35 ISG15 OAS2 PARP9 CD38 TNFSF10 PARP14 TAP1 STAT1 CMPK2 IFITM1 EPSTI1 HERC5 PLSCR1 OASL BST2 TRIM22 EIF2AK2 IFI44L IFI16 S100A6 SP100 PSMB9 RIGI UBE2L6 LY6E ISG20 WARS1 IFI44 IFIT2 IFIH1 DDX60L LAMP3 DDX60 RSAD2 IFI6 OAS3 IRF7 OAS1 SAMD9L GBP1 IFI27 MX1 MX2 IFIT3 LAP3 XAF1 IFIT1 SLFN5 USP18

Column: CTM2-12-e757-s002.xlsx-Table_S6-Unnamed_2
Caption: with their target genes were significantly up‐regulated in cluster 7 (Figure 4A,B and Table **S8)**  Supporting Information  Click here for additional data file
Genes (30): DDX5 CPEB4 RRBP1 DST IRF4 NKTR RSRP1 SEL1L OGT HIPK2 XRN1 ZBTB38 FNDC3A DDX17 SLC38A2 MEF2C CCNL1 SRPRA GOLGB1 PRKDC PDK1 CADPS2 GAB1 SON TENT5C FAM13A PRDM1 ZBTB20 ATM IL6ST

Column: CTM2-12-e757-s002.xlsx-Table_S6-Unnamed_3
Caption: with their target genes were significantly up‐regulated in cluster 7 (Figure 4A,B and Table **S8)**  Supporting Information  Click here for additional data file
Genes (149): PDIA3 PLPP5 NACA TXNDC15 CHPF TMEM59 ATRAID IFI6 SPCS3 EIF4EBP1 SSR4 DERL3 TPT1 SESN2 SRGN SEC61B RSL24D1 SLC25A6 PSAT1 JCHAIN ITM2B HLA-B HSPA5 DDIT4 LMAN1 LAMP5 DAD1 CHAC1 HLA-A MYDGF SSR3 ATF5 OST4 PHGDH SERP1 SDF2L1 SLC3A2 ERP29 MDK KRTCAP2 S100A4 PDIA6 PRDX4 PPIB NANS SLC1A5 TIMP1 TMEM147 SERF2 XBP1 B2M TMBIM6 SRPRB FXYD5 TNFRSF17 MANF FTH1 ARPC5L TRIB3 SELENOS DDOST LMAN2 RPN2 NME2 PCK2 TMED9 SHMT2 CUTA ASS1 UQCRQ SPCS1 ISG20 EIF1 RACK1 ATF4 CYBA HERPUD1 TMEM205 SELENOK CDK2AP2 FKBP11 PCGF5 NICOL1 BST2 KDELR2 HLA-C DDIT3 RPN1 ARF4 ERGIC3 PSAP FAU ALG5 ASNS RNASEK DNAJB11 HLA-DOB EEF1A1 QPCT DNAJB9 EEF1B2 INHBE NDUFB11 EEF2 HM13 FKBP2 SPCS2 CST3 IFITM1 FTL TMED10 CD63 ERLEC1 SEC61G CCPG1 P4HB ERN1 DERL2 MEF2B TXNDC5 WARS1 SPAG4 CD74 MTHFD2 NENF TECR CALR MIF HAX1 HYOU1 UBA52 NUCB2 SYTL1 NPC2 CRELD2 CTH TMEM258 SEC11C SSR2 ITM2C OSTC SLC6A9 EEF1G CEBPB MTDH MZB1 PDIA4 HSP90B1 RABAC1

Column: CTM2-12-e757-s002.xlsx-Table_S6-Unnamed_4
Caption: with their target genes were significantly up‐regulated in cluster 7 (Figure 4A,B and Table **S8)**  Supporting Information  Click here for additional data file
Genes (97): ID1 ARHGDIB FCER1G HLA-DPB1 CST7 TYROBP HOPX CD3E FXYD5 CCL4 CMTM5 HLA-DOB GZMH GSTP1 NRGN CORO1A LAPTM5 GIMAP4 HLA-DRB1 S100A8 LSP1 HLA-A HLA-DRA FCER2 HLA-DQA1 CD8A PRKCH SERPINA1 LYZ ZAP70 TIMP1 PTPRCAP HLA-DQB1 IFITM2 C1orf162 IGSF6 CD44 S100A9 CCL5 HLA-E MYL12A IL32 HLA-B FYB1 COTL1 GZMA CD19 ACTB C12orf75 CD99 LCP1 CAVIN2 MPIG6B TMSB4X HCST BTG1 EAF2 GNLY C1QA HLA-DPA1 ID3 GZMM HVCN1 MS4A6A CTSW ALOX5AP MS4A1 GNG2 CD53 HLA-DRB5 CD3D PTPRC ZEB2 PTPN6 TMSB10 IFITM3 GIMAP7 B2M CD52 LTB ATP6V1G1 AIF1 CD36 LST1 KLRD1 CD37 HOMER3 FCRLA HLA-DMB NKG7 ANXA1 ITGB2 SORL1 CD79A ACP5 H3-3A CD74

Column: CTM2-12-e757-s002.xlsx-Table_S6-Unnamed_5
Caption: with their target genes were significantly up‐regulated in cluster 7 (Figure 4A,B and Table **S8)**  Supporting Information  Click here for additional data file
Genes (31): RHOC EMP3 GBP2 LGALS1 LGALS3 PLP2 S100A10 AHNAK KLF6 MYL12A ANXA1 CRIP1 LMNA ANXA11 RHOA TAGLN2 TMSB10 SH3BGRL3 RHOB UCHL1 LYZ S100A6 S100A4 CRIP2 VIM S100A11 PFN1 MYL6 ANXA2 EZR CLIC1

Column: CTM2-12-e757-s002.xlsx-Table_S6-Unnamed_6
Caption: with their target genes were significantly up‐regulated in cluster 7 (Figure 4A,B and Table **S8)**  Supporting Information  Click here for additional data file
Genes (31): ATP5MG UQCRH EEF1B2 HINT1 ATP5MC2 SLC25A6 PFDN5 HNRNPA1 RACK1 COX7C EIF3F TMEM258 SMDT1 EIF3E NME2 EIF1 PCBP2 EEF2 UQCRB NPM1 NACA SERP1 PPIA EEF1G UBA52 RSL24D1 EEF1D FAU TPT1 BTF3 EEF1A1

Column: CTM2-12-e757-s002.xlsx-Table_S6-Unnamed_7
Caption: with their target genes were significantly up‐regulated in cluster 7 (Figure 4A,B and Table **S8)**  Supporting Information  Click here for additional data file
Genes (162): CDCA3 CDC20 CCNA2 TOP2A E2F8 GTSE1 SGO1 HMGN2 FABP5 CENPE PA2G4 TUBA1C UBE2S GINS2 PSRC1 UBE2C CDCA8 ASPM ENO1 ATAD2 UBE2T ZWINT DEPDC1 NUDT1 YBX1 H3C2 PBK RFC4 PTMA GAS2L3 PLK1 DTL TUBB CDCA2 CCNB1 PSME2 HSP90AA1 NDC80 RAN HJURP CENPK MCM7 CKAP2 ARL6IP1 FAM111B SMC4 CARHSP1 UHRF1 NUF2 SPC24 HMGB1 TUBB4B KPNA2 CENPW DYNC2I2 DLGAP5 C1QBP MXD3 MAD2L1 AURKB TXN SLC25A5 PFN1 PTTG1 GGH CDT1 DHFR CALM2 MKI67 CKS1B CKAP2L KIF20B TCF19 MCM3 MIF PKMYT1 ESCO2 NPM1 H2AX HSPD1 CLSPN SACK1D JPT1 HSP90AB1 RNASEH2A CDC45 NEK2 NUCLEOLIN BIRC5 SLBP LDHA NME1 NUSAP1 DSCC1 CDC6 H2AZ1 MELK TUBA1B EXO1 H1-4 CDCA5 HSPA8 NCAPG TPX2 PRC1 KIF23 GMNN TPI1 HSPE1 PCLAF TMEM106C HMGB2 APOBEC3B TROAP MCM4 TYMS CENPM SNRPE DUT CENPU CKS2 E2F1 BUB1 PPIA KIFC1 SPC25 PCNA H4C3 GAPDH CCNB2 KIF20A CENPN PHF19 CENPA SKA1 HMGA1 TMSB15A MCM5 ANP32B STMN1 PRR11 KIF14 CCNE2 RPA3 MCM10 SGO2 CEP55 HELLS H2AZ2 CDK1 PIMREG MND1 HMMR FEN1 ASF1B AURKA CDKN3 RRM2 ANLN CENPF TK1 CENPH

Column: CTM2-12-e757-s002.xlsx-Table_S7-Table_S7_The_significantly_differentially_expressed_genes_in_clusters_2_and_6_comparing_with_other_clusters; CTM2-12-e757-s002.xlsx-Table_S9-Unnamed_18
Caption: with their target genes were significantly up‐regulated in cluster 7 (Figure 4A,B and Table **S8)**  Supporting Information  Click here for additional data file
Genes (356): PTGES3 LDHB SMC3 MAD2L1 UBE2T SMC4 TIMM8B GGH AURKB XRCC5 VPS29 PGAM1 ANP32A CCDC34 SMC2 KIF22 HSP90AA1 AHCY MAGOHB PSMB3 SLC25A5 UCK2 RAD51C HMGB1 PPIH DHFR UBE2I PTMA VBP1 MCM5 HNRNPAB SRSF2 FH CENPM UBE2S ELOC NONO SERBP1 HPRT1 H2AZ1 RFC4 SEM1 KIF20B GPAA1 TPM3 NAP1L1 CARHSP1 RRM2 JPT1 AURKAIP1 CBX5 CALM2 IMPDH2 CLSPN PDCD5 TUBG1 STMN1 TMEM97 PCNA VDAC3 VMA21 SNRPA1 DYNC2I2 LSM5 CTSC CCNA2 CDK1 GTSE1 NHERF1 PSMB2 SNX5 RNASEH2B MRPL37 HLTF LRR1 PLP2 COXFA4 COPS3 EBP PAGE5 DNAJC9 MPC2 DNMT1 HMGN1 H2AZ2 MRPL51 NUF2 TPR UAP1 NDUFB2 TXN ATP5MF PPIA VRK1 CDC6 HMGB2 NDUFS6 RAN SHCBP1 ITGB3BP CMC2 ERH CCNB2 CDKN2C SPC25 CRIP1 CENPU LSM8 FUS TAGLN2 HSPE1 CYCS HNRNPA2B1 FABP5 ACTB SNRNP25 MCM4 TOP2A PSMB6 NDUFA12 SSBP1 POP7 CKLF HSPA8 EMP3 PFDN2 ENO1 GMNN PPM1G MICOS10 DDB2 HMGA1 MCM3 MTCH2 CBX3 GAPDH CENPX PA2G4 NCAPD3 PSME2 HNRNPA1 MRPL17 DBI ACTG1 DTYMK SFPQ CACYBP TMPO COX8A TMEM106C RBM8A TPRKB VDAC1 ATP5F1C HNRNPD SNRPG TALDO1 RRM1 BOLA3 CDKN2A BRCA1 COX6C TRIP13 LSM4 CKS1B YWHAQ PRDX6 KPNA2 CKS2 MKI67 H4C3 LDHA NDUFA6 LSM7 MZT2B CALM3 POMP BCL2L12 LY6E CCT2 SRSF3 HELLS ATAD2 LMNB1 CAV1 PTTG1 TPGS2 PGP MRPL13 ANP32B TUBA1B SNRPD1 GGCT IFI27L1 GTSF1 CHCHD2 PSMA4 CCT3 HINT1 CDT1 SKA2 ANP32E DTL IFT25 CCT5 LSM3 SIVA1 DUT TUBA4A COX7B SRP9 PBK SNRPD2 TXNDC17 SRSF10 HSPD1 ASPM GMFG GTF3C6 RUVBL2 ATP5MC1 SOD1 MCM7 BUB3 COMMD4 PKMYT1 NASP HNRNPA3 CCT6A TUBB4B YBX1 PRC1 PSMA7 CYC1 POLR3K NUCKS1 CENPH DCPS ENSA NOP56 TCP1 PPDPF CDCA3 CENPF FDPS CENPW PFN1 SSX1 LSM2 CKAP2 LGALS1 RANBP1 FEN1 SLBP DBF4 PRDX3 HMMR NPM1 SGO1 CENPN NCAPG H2AX KNL1 ATP5MC3 TUBA1C TFDP1 SRSF7 PPA1 PCLAF USP1 RAD21 CDC45 EZH2 SNRPB DLGAP5 RPA3 MND1 MACROH2A1 H1-4 TUBB TYMS DEK ASF1B ARPC5 FKBP1A CENPK HMGB3 GINS2 MZT1 HSPB1 SNRPD3 PRKDC POLD2 HNRNPF SUMO2 RNASEH2A DCXR SLC25A3 SNRPF CNIH4 BIRC5 TPX2 PAICS NUDT21 HADH MZT2A PAFAH1B3 ZWINT UBE2C TPI1 DEPDC1 BUB1 TIMM10 NDC80 UQCC2 CFL1 NUSAP1 NUDT1 RBX1 C1QBP SF3B4 TK1 HMGN2 CDCA8 MIF MAD2L2 DDX39A ANAPC11 MDH2 SNRPC CD320 BANF1 SUB1 UCHL5 LAGE3 PSMA2 PHF19 KIFC1 CCNB1 CDKN3 H3-3A COX6A1 SET YWHAH CDC20 SNRPE ATP5F1B ILF2 TROAP POC1A ANXA2 PKM EXOSC8 BAX POLE3 NME1

Column: CTM2-12-e757-s002.xlsx-Table_S8-Table_S8_SCENIC_regulon_targets_Related_to_Figure_5B
Caption: with their target genes were significantly up‐regulated in cluster 7 (Figure 4A,B and Table **S8)**  Supporting Information  Click here for additional data file
Genes (5): SOX2 TF SMAD1 NKX3-2 BCL11A

Column: CTM2-12-e757-s002.xlsx-Table_S9-Table_S9_Signature_gene_lists_used_for_integrated_comparative_analysis
Caption: with their target genes were significantly up‐regulated in cluster 7 (Figure 4A,B and Table **S8)**  Supporting Information  Click here for additional data file
Genes (50): B4GALT3 EPRS1 TSTD1 PARP1 TOMM20 DPM3 GUK1 MGST3 PSMB4 KRTCAP2 LMNA RPS27 PFDN2 PMVK SNRPE UAP1 COX20 IFI16 SSR2 TMCO1 MPC2 ARF1 LTAP1 SDHC CCT3 HAX1 LAMTOR2 HNRNPU MDM4 RGS1 ARPC5 ADAR JTB TAGLN2 BTG2 RGS2 ILF2 H3-3A CTSS MRPL55 MRPS21 UFC1 H2BC21 NAXE NENF MCL1 PSMD4 SLAMF7 TIMM17A RBM8A

Column: CTM2-12-e757-s002.xlsx-Table_S9-Unnamed_5
Caption: with their target genes were significantly up‐regulated in cluster 7 (Figure 4A,B and Table **S8)**  Supporting Information  Click here for additional data file
Genes (5): CENPF MKI67 TUBB PCNA CDK1

Column: CTM2-12-e757-s002.xlsx-Table_S9-Unnamed_6
Caption: with their target genes were significantly up‐regulated in cluster 7 (Figure 4A,B and Table **S8)**  Supporting Information  Click here for additional data file
Genes (5): MFNG SPARC LGALS3BP GAA CHI3L1

Column: CTM2-12-e757-s002.xlsx-Table_S9-Unnamed_7
Caption: with their target genes were significantly up‐regulated in cluster 7 (Figure 4A,B and Table **S8)**  Supporting Information  Click here for additional data file
Genes (24): UQCRQ COX6C RRM2 GNAS TXN PSMB4 COXFA4 NDUFB3 SNRPE COX6B1 ARPC5 YWHAQ PSMA2 UQCR10 NDUFB4 PPIA STMN1 SLC39A8 YBX1 GGH CHCHD2 TYMS SOD1 COX7A2

Column: CTM2-12-e757-s002.xlsx-Table_S9-Unnamed_8
Caption: with their target genes were significantly up‐regulated in cluster 7 (Figure 4A,B and Table **S8)**  Supporting Information  Click here for additional data file
Genes (16): LGALS1 SLC25A3 EEF1B2 COX7C NPM1 NDUFA1 NACA BTF3 SLC25A5 LDHB UQCRB SUB1 EIF3E CYCS MYL6 UQCRH

Column: CTM2-12-e757-s002.xlsx-Table_S9-Unnamed_9
Caption: with their target genes were significantly up‐regulated in cluster 7 (Figure 4A,B and Table **S8)**  Supporting Information  Click here for additional data file
Genes (24): HDLBP ZBTB20 ZBTB38 TENT5C MDK TSC22D3 AMPD1 CPNE5 RNF10 RPN1 HLA-DOB PSAP KLF2 ELL2 H1-10 TMED9 PPIB CYBA CREB3L2 SEC62 SMAP2 NOP53 ST6GAL1 TMT1A

Column: CTM2-12-e757-s002.xlsx-Table_S9-Unnamed_10
Caption: with their target genes were significantly up‐regulated in cluster 7 (Figure 4A,B and Table **S8)**  Supporting Information  Click here for additional data file
Genes (40): ASS1 CBX3 SMC4 NME2 HDGF PSMB4 S100A11 SOD1 S100A10 LILRB4 STMN1 GAPDH COX8A NME1 NDUFB9 EIF4EBP1 H2AZ1 PDCD5 COX6A1 TOP2A RRM2 TPI1 PPIA NDUFB2 COX6C NPM1 TXN HMGB2 TYMS COX7B CCT3 ENO1 PSMD4 NDUFS6 S100A4 GGH LDHB MYC LDHA ITGB7

Column: CTM2-12-e757-s002.xlsx-Table_S9-Unnamed_11
Caption: with their target genes were significantly up‐regulated in cluster 7 (Figure 4A,B and Table **S8)**  Supporting Information  Click here for additional data file
Genes (27): CD27 ATF4 SLAMF7 EIF4A2 SELENOK BTG2 EEF1D XBP1 ERLEC1 FCGR2B TPT1 FKBP2 SEL1L SELENOM SEC62 SELENOS NOP53 MDK PECAM1 SSR4 FKBP11 FCRL5 ITM2B DERL3 CD63 SYVN1 CD74

Column: CTM2-12-e757-s002.xlsx-Table_S9-Unnamed_12
Caption: with their target genes were significantly up‐regulated in cluster 7 (Figure 4A,B and Table **S8)**  Supporting Information  Click here for additional data file
Genes (44): PSMB1 DYNLRB1 DBI GAPDH NDUFAF3 RNASEK SSR2 ERLEC1 SH3BGRL3 TXNDC15 IER3IP1 CDK2AP2 JTB EVI2A TMCO1 RBM8A GPRC5D FCRL5 ROMO1 CLPTM1L AIG1 CD46 CLIC1 IFNAR1 C12orf57 DNAJC10 GNG5 CD53 BUD23 UQCR10 MGST3 ANXA2 EIF2S2 CHCHD2 ANAPC16 DAP3 KDELR2 BSCL2 SLAMF1 SRGN ATP5PF ARF1 SNRPE ATP5MC1

Column: CTM2-12-e757-s002.xlsx-Table_S9-Unnamed_13
Caption: with their target genes were significantly up‐regulated in cluster 7 (Figure 4A,B and Table **S8)**  Supporting Information  Click here for additional data file
Genes (189): TMBIM4 SMDT1 HERPUD1 TENT5C PLPP5 TSPO TXNDC11 COMT UCHL1 TNFRSF13B GORASP2 S100A11 PSAT1 ALG5 EAF2 FOSB BET1L DDIT4 MICOS13 IFITM2 TSPAN3 GUK1 TXNIP ATF4 CUTA ARLN ASS1 IFITM1 KRT10 A1BG ZBTB38 ARF4 GPRC5D SELENOT CD48 EIF3G NOP53 PHF1 SELENOK DUSP1 SRGN ZFAND1 FBXW7 YIPF2 ITM2C SELENOM WARS1 NMRK1 CIRBP MEI1 FKBP11 AIG1 WIPI1 YIPF3 H2AC6 TMEM59 DNAJC4 COPS9 PABPC4 ZNF706 REX1BD ZBP1 LSR JUNB CREB3L2 KLF2 SELENOS UBE2J1 TMEM243 SFT2D1 PCGF5 SLC25A6 JUN SLAMF7 ISCU POU2F2 CHLSN CD74 ERGIC3 CITED2 FXYD5 SPATS2 PFDN5 EVI2B EIF1 SLC3A2 HDLBP PHGDH MRPS31 PIM2 SECISBP2 PTPN6 RABAC1 C18orf32 AUP1 PPP1R15A CD37 NCF1 TPM4 TMEM219 KLF6 GSTP1 DUSP5 EIF4A2 HLA-E CCNI CSTB ANKRD12 RNF7 DERL3 EID1 ARID5B CYTIP ISG20 CEBPB YPEL5 TMEM45A DHRS7 BSCL2 LY96 CCPG1 PELI1 NDUFB4 ITM2B CNBP EIF2A UBC CCNL1 NDUFA1 FNDC3A TRIB1 BTG1 SARAF GABARAP EIF2AK4 GYPC H1-10 CDV3 TXNDC5 SCAMP2 COMMD6 SPINT2 MGAT1 TPT1 ZBTB20 PDK1 JSRP1 TXNDC15 ICAM3 NFKBIA CHAC1 TSC22D3 ANAPC16 SEC62 RSL24D1 KLF13 CFLAR MTDH GADD45A IGF1 ERLEC1 LMO4 FOS CERCAM GLRX UBXN4 RNASET2 GNG7 PNRC1 ATP6V0E1 DNAJC3 IER2 MDK SURF1 PLAAT3 CPNE5 REEP5 ZFP36 HLA-F BBLN IRF4 DNAJB9 TMEM179B ERN1 CSDE1 ADA2 PRDM1 RHOB DNAJC1

Column: CTM2-12-e757-s002.xlsx-Table_S9-Unnamed_14
Caption: with their target genes were significantly up‐regulated in cluster 7 (Figure 4A,B and Table **S8)**  Supporting Information  Click here for additional data file
Genes (29): HLA-B JCHAIN LAGE3 PRDX4 AZGP1 CYBA MZB1 MAGEA3 IFI6 CST3 PTP4A3 PECAM1 SEC11C LYG2 QPCT TEX101 HLA-C H2BC12 SSR4 IGLL5 IFI27 CAV1 H2AC6 XAGE3 FAM3B H1-2 LAMP5 MIF ITM2C

Column: CTM2-12-e757-s002.xlsx-Table_S9-Unnamed_15
Caption: with their target genes were significantly up‐regulated in cluster 7 (Figure 4A,B and Table **S8)**  Supporting Information  Click here for additional data file
Genes (34): ADAR RRBP1 PDK1 FGFR3 HIPK2 RSRP1 IL6ST MAN2A1 HYOU1 MEF2C SON OGT DDX17 RIC1 IRF4 GOLGB1 CADPS2 ZBTB20 CPEB4 XRN1 TTN FOSB SEL1L ATM SLC38A2 SRPRA EDEM3 DST MIA3 BTG2 FNDC3B CCNL1 FOS MCL1

Column: CTM2-12-e757-s002.xlsx-Table_S9-Unnamed_16
Caption: with their target genes were significantly up‐regulated in cluster 7 (Figure 4A,B and Table **S8)**  Supporting Information  Click here for additional data file
Genes (80): IFIT1 SHFL SAMD9L IFI27 PARP9 SAMD9 LY6E HERC5 PPM1K SLFN5 SP110 CMPK2 ITGA4 HSH2D IRF7 IFITM1 IFI35 RTP4 PALM2AKAP2 HLA-F UBE2L6 DRAP1 PLAC8 LAMP3 TNFSF10 ISG20 IFIT5 IFI44 LAP3 IFI6 SHISA5 ISG15 BST2 POU2AF1 DYNLT1 AIM2 SAT1 CD164 IFI16 RSAD2 XAF1 PARP14 NAPA PNPT1 PSMB9 S100A6 RABGAP1L RIGI OAS1 IFIH1 ADAR PLSCR1 NT5C3A RNF213 MX1 DNAJA1 VPREB3 PSMB8 CD38 SP100 WARS1 APOL6 TRIM69 CHMP5 TAP1 CPNE5 PARP10 IFIT3 TXNIP EIF2AK2 GMPR HLA-E ZBP1 OAS2 USP18 IFITM2 MX2 STAT1 TRIM22 EPSTI1

Column: CTM2-12-e757-s002.xlsx-Table_S9-Unnamed_17
Caption: with their target genes were significantly up‐regulated in cluster 7 (Figure 4A,B and Table **S8)**  Supporting Information  Click here for additional data file
Genes (174): TUBA1A VCAN CD37 KLRB1 PRMT2 AP1S2 ZFP36 PFN1 KLF2 MYH9 ID3 DUSP2 CD44 TRAF3IP3 RHOC CEBPD ANXA11 CFD ID2 FGFBP2 DOK2 LAT SH3BGRL3 IFITM2 MYL12A CCND3 TYROBP IFITM3 GLUL RASGRP2 AHNAK GPSM3 ARPC1B EMP3 RGS10 LAPTM5 VAMP5 FCGR3A GZMM GZMA S100A10 RIPOR2 ANXA1 ITGB2 HLA-DPA1 CD3E LIMD2 LGALS1 ARL6IP5 LGMN CD247 PDIA2 HLA-DRB5 FLNA S100A8 IL32 CELF2 RAP1B TPM3 PLAAT4 CD52 HLA-DRB1 ARPC5 KLRD1 GZMH C1orf162 CCL5 CD7 CDC42 CD69 TNFRSF1B HOPX S100A11 HLA-DRA FXYD5 TIMP1 ARRB2 TSPO PSMB9 ACTR3 LTB S100A6 KLF6 PYCARD HLA-A CRIP1 FCN1 PRF1 FGR ARHGDIB CD99 GADD45B CXCL12 RHOG CD3D COTL1 CTSH SELPLG ZFP36L1 CCL3 RGS1 C12orf75 EVL ZEB2 ZFP36L2 LITAF AIF1 LGALS3 TNFAIP3 SPON2 LCP1 PLEK ACTG1 GLIPR2 GIMAP4 CTSW HLA-DQA1 ACTB CLEC2B GZMK NFKBIA S100A9 LYZ TMSB10 GZMB DEK GMFG GNLY SERPINA1 GSN GNG2 CST7 MBP TLE5 GIMAP7 CD74 MT1X PTPRCAP HLA-DPB1 PRR13 CORO1A LST1 DDIT3 MT2A RAC2 PTPRC HLA-F TMSB4X CD8A HCST CCL4 HLA-DQB1 TAGLN2 IGFBP7 ADGRE5 NKG7 PPP1R18 S100A4 SUN2 FCER1G ITGB1 CALM1 VAMP8 LRRFIP1 CD2 ZYX HMGB2 ARF5 SAT1 MYO1F FYB1 APOE MT1E CARD16

Column: CTM2-12-e757-s002.xlsx-Table_S9-Unnamed_19
Caption: with their target genes were significantly up‐regulated in cluster 7 (Figure 4A,B and Table **S8)**  Supporting Information  Click here for additional data file
Genes (243): HNRNPA3 MRPS6 DPP7 SH3BGRL NDUFC1 STXBP6 CDK5RAP3 ADAM28 HLA-DPA1 TOX SLC16A3 FAM50A SASH3 FAM3A ADGRL2 UBE2D2 LSP1 FOS EPN1 LGALS3BP ARHGAP4 APLP2 CD27 NAA10 PHLDA1 RGS13 CD74 PCDH9 CSTB ALDH2 MPC2 CNPPD1 CSNK1G3 ANAPC16 SARAF FCRLB SEPTIN7 RASL10B PAX5 FTH1 STRAP RHEX GSTP1 SPINT2 NDNF GPX4 DPM3 FUS FCRLA IDS CD79B EGR1 RHOA ACTB CD59 CFL1 ZFP36L2 ERBB4 PTGER4 SF3B4 SSR4 BEX3 SEMA4A GNPTG LAGE3 KTN1 ARHGEF2 TNFSF4 HBD LIN7A TRAPPC1 PIAS1 FCRL5 HINT2 BCAP31 SNX3 QRSL1 MEF2C NUCKS1 ADM BEX2 TSC22D3 RAC1 CPQ SRP9 LAPTM5 SSH2 CD79A CLINT1 ACY3 AIM2 DEK HNRNPDL HLA-DMA RASSF6 NEK6 ALDH1A1 FRZB FHL1 SOX2 PTPRCAP GRINA HSD17B11 SMAD1 ABCA1 MEF2B PCBP1 RALGPS2 USP53 NBDY FCER2 ATP6V0C APOD TBC1D9 LSAMP DTX1 WASF2 SYPL1 LMO3 BASP1 PYURF SH2B2 DGKA TM7SF2 POU2AF1 LAPTM4A PDE4DIP SEL1L3 PLEKHA2 LYPD6B H3-3A SOD1 SPRY1 LAMP3 OAS1 H2AJ BTG1 NDUFA1 BEX4 LRRK2 ARL6IP5 TMED10 HLA-DRB1 STK17B STK17A BRK1 PPM1K MARCKS DDX5 ATP6AP1 NAP1L1 BANK1 CD46 ALOX5AP MS4A1 RCN2 SPSB3 SSPN ACP5 TADA3 MBNL1 GLCCI1 FUT9 ARSA POLD4 FAM133A RPP25 PTK2B CDK2AP2 FCRL2 TMX4 IFT57 ATP2B1 CAMK1 GDI1 SMIM19 AP2B1 UCP2 PPP1R17 LAMP2 CYSLTR1 TPD52 HLA-DMB RND3 CTSC PDLIM1 TPP1 TPR RNGTT VPREB3 POMC CDKN1B CYBB ARHGDIB NUAK2 PNKD TSTD1 GCSAM ALCAM ANXA4 TSPAN6 PRKCD CCND1 EZR SORT1 GM2A PFN1 YWHAZ DUSP6 EMD FGD4 PCBP2 IFI16 PLD4 ACADVL EID1 NPC2 PSIP1 TMSB4X TNS3 HLA-DRA LSM10 ATP6V1G1 MACROD2 GCHFR CNR1 SCN3A RNASEK COCH UQCR10 RSRP1 HNRNPA2B1 SSBP2 RHOH ABCG1 LPAR6 CPNE3 RTN2 SYVN1 SCAMP5 TFEC ARHGAP10 SEC14L1
